Paper: PMC11233022
Gene lists read by software from the paper's tables and supplementary files (Rummagene). Names were converted to human gene symbols, whatever the organism studied; row order is not kept.

Column: ppat.1012351.s008.xlsx-Normalized_NanoString_Data-Unnamed_1
Genes (555): ABCB1, ABL1, ADA, AHR, AICDA, AIRE, APP, ARG1, ARG2, ARHGDIB, ATG10, ATG12, ATG16L1, ATG5, ATG7, ATM, B2M, B3GAT1, BATF, BATF3, BAX, BCAP31, BCL10, BCL2, BCL2L11, BCL3, BCL6, BID, BLNK, BST1, BST2, BTK, BTLA, C1QA, C1QB, C1QBP, C1R, C1S, C2, C3, C4BPA, C5, C6, C7, C8A, C8B, C8G, C9, CAMP, CARD9, CASP1, CASP10, CASP2, CASP3, CASP8, CCL11, CCL13, CCL15, CCL16, CCL18, CCL19, CCL2, CCL20, CCL22, CCL23, CCL24, CCL26, CCL3, CCL4, CCL5, CCL7, CCL8, CCND3, CCR10, CCR2, CCR5, CCR6, CCR7, CCR8, CCRL2, CD14, CD160, CD163, CD164, CD19, CD1A, CD1D, CD2, CD209, CD22, CD24, CD244, CD247, CD27, CD274, CD276, CD28, CD34, CD36, CD3D, CD3E, CD4, CD40, CD40LG, CD44, CD46, CD48, CD5, CD53, CD55, CD58, CD59, CD6, CD7, CD70, CD74, CD79A, CD79B, CD80, CD81, CD82, CD83, CD86, CD8A, CD8B, CD9, CD96, CD99, CDH5, CDKN1A, CEACAM1, CEACAM6, CEACAM8, CEBPB, CFB, CFD, CFH, CFI, CFP, CHUK, CIITA, CISH, CLEC4A, CLEC4E, CLEC5A, CLEC6A, CLEC7A, CLU, CMKLR1, CR1, CR2, CRADD, CSF1, CSF1R, CSF2, CSF2RB, CSF3R, CTNNB1, CTSC, CTSG, CTSS, CUL9, CX3CL1, CX3CR1, CXCL1, CXCL10, CXCL11, CXCL12, CXCL13, CXCL2, CXCL8, CXCL9, CXCR3, CXCR4, CXCR6, CYBB, DEFB1, DEFB103A, DEFB103B, DEFB4A, DPP4, DUSP4, EBI3, EDNRB, EGR1, EGR2, ELP1, ENTPD1, EOMES, ETS1, FADD, FAS, FCAR, FCER1A, FCER1G, FCGR2A, FCGR2B, FCGRT, FKBP5, FN1, FOXP3, FYN, GATA3, GBP1, GBP5, GFI1, GNLY, GP1BB, GPI, GPR183, GZMA, GZMB, GZMK, HAMP, HAVCR2, HFE, HLA-A, HLA-B, HLA-C, HLA-DMA, HLA-DMB, HLA-DOB, HLA-DPA1, HLA-DPB1, HLA-DQA1, HLA-DQB1, HLA-DRA, HLA-DRB1, HLA-DRB3, HRAS, ICAM1, ICAM2, ICAM3, ICAM4, ICAM5, ICOS, ICOSLG, IDO1, IFI16, IFI35, IFIH1, IFIT2, IFITM1, IFNA2, IFNAR1, IFNAR2, IFNB1, IFNG, IFNGR1, IFNL1, IFNL2, IGF2R, IKBKB, IKBKE, IKBKG, IKZF1, IKZF2, IKZF3, IL10, IL10RA, IL11RA, IL12A, IL12B, IL12RB1, IL13, IL13RA1, IL15, IL16, IL17A, IL17B, IL17F, IL18, IL18R1, IL18RAP, IL19, IL1A, IL1B, IL1R1, IL1R2, IL1RAP, IL1RN, IL2, IL20, IL21, IL21R, IL22, IL22RA2, IL23A, IL23R, IL26, IL27, IL2RA, IL2RB, IL2RG, IL3, IL32, IL33R, IL36R, IL4, IL4R, IL5, IL6, IL6R, IL6ST, IL7, IL7R, IL9, ILF3, IRAK1, IRAK2, IRAK3, IRAK4, IRF1, IRF3, IRF4, IRF5, IRF7, IRF8, IRGM, ITGA2B, ITGA4, ITGA5, ITGA6, ITGAE, ITGAL, ITGAM, ITGAX, ITGB1, ITGB2, ITLN1, ITLN2, JAK1, JAK2, JAK3, KCNJ2, KIR3DL1, KIR3DL2, KIR3DL3, KIT, KLRB1, KLRC1, KLRC2, KLRC3, KLRC4, KLRD1, KLRF1, KLRF2, KLRG1, KLRG2, KLRK1, LAG3, LAIR1, LAMP3, LCK, LCP2, LEF1, LGALS3, LIF, LILRA1, LILRA2, LILRA3, LILRA4, LILRA5, LILRA6, LILRB1, LILRB2, LILRB3, LILRB4, LILRB5, LITAF, LTA, LTB4R, LTB4R2, LTBR, LTF, LY96, MAF, MALT1, MAP4K1, MAP4K2, MAP4K4, MAPK1, MAPK11, MAPK14, MAPKAPK2, MARCO, MASP1, MASP2, MBL2, MBP, MCL1, MIF, MME, MR1, MRC1, MS4A1, MSR1, MUC1, MX1, MYD88, NCAM1, NCF4, NCR1, NFATC1, NFATC2, NFATC3, NFIL3, NFKB1, NFKB2, NFKBIA, NFKBIZ, NLRP3, NOD1, NOD2, NOS2, NOTCH1, NOTCH2, NT5E, PAX5, PDCD1, PDCD1LG2, PDCD2, PDGFB, PDGFRB, PECAM1, PIGR, PLA2G2A, PLA2G2E, PLAAT4, PLAU, PLAUR, PML, POLR1G, POU2F2, PPARG, PPBP, PRDM1, PRF1, PRKCD, PSMB10, PSMB5, PSMB7, PSMB8, PSMB9, PSMC2, PSMD7, PTAFR, PTGER4, PTGS2, PTK2, PTPN2, PTPN22, PTPN6, PYCARD, RAF1, RAG1, RAG2, RELA, RELB, RORC, RTRAF, RUNX1, S100A8, S100A9, S1PR1, SELE, SELL, SELPLG, SERPING1, SH2D1A, SIGIRR, SKI, SLAMF1, SLAMF6, SLAMF7, SLC2A1, SMAD3, SMAD5, SOCS1, SOCS3, SPP1, SRC, STAT1, STAT2, STAT3, STAT4, STAT5A, STAT5B, STAT6, STING1, SYK, TAGAP, TAL1, TAP1, TAP2, TAPBP, TBK1, TBX21, TCF4, TCF7, TFRC, TGFB1, TGFBI, TGFBR1, TGFBR2, THY1, TICAM1, TIGIT, TIRAP, TLR1, TLR2, TLR3, TLR4, TLR5, TLR7, TLR8, TLR9, TNF, TNFAIP3, TNFAIP6, TNFRSF10C, TNFRSF11A, TNFRSF13B, TNFRSF13C, TNFRSF14, TNFRSF17, TNFRSF1B, TNFRSF4, TNFRSF8, TNFRSF9, TNFSF10, TNFSF11, TNFSF12, TNFSF13B, TNFSF15, TNFSF4, TNFSF8, TOLLIP, TP53, TRAF1, TRAF2, TRAF3, TRAF4, TRAF5, TRAF6, TYK2, UBE2L3, VCAM1, VTN, XBP1, XCL1, XCR1, ZAP70, ZBTB16, ZEB1

Column: ppat.1012351.s008.xlsx-PDCs_v_ASDCs_genes-Unnamed_27
Genes (15): APP, CD5, CD86, CLEC4A, CLEC5A, FCER1G, FCGR2B, HLA-DRA, IDO1, IRF7, IRF8, LAMP3, LILRA4, TCF4, TLR7

Column: ppat.1012351.s011.xlsx-Fig_2-Fig_2c_Chemokine_gene_expression_by_NanoString_in_pDCs_and_ASDCs_Number_of_RNA_counts
Genes (7): CCR2, CCR5, CCR6, CCR7, CX3CR1, CXCR3, CXCR4

Column: ppat.1012351.s011.xlsx-Fig_2-Fig_2d_Gene_expression_of_HIV_binding_and_uptake_receptors_on_blood_pDCs_and_ASDCs_villani_et_al_GSE94820_average_expression_values
Genes (23): CCR5, CD207, CD209, CD4, CLEC10A, CLEC12A, CLEC14A, CLEC4A, CLEC4D, CLEC4M, CLEC5A, CLEC6A, CXCR4, KLRB1, KLRF1, MRC1, OLR1, SAMHD1, SIGLEC1, SIGLEC12, SIGLEC5, SIGLEC6, SIGLEC9

Column: ppat.1012351.s011.xlsx-Fig_3-Fig_3b_Genes_defining_pDCs_and_ASDCs_Reynolds_et_al_E-MTAB-8142_average_expression_values; ppat.1012351.s011.xlsx-Fig_3-Fig_3d_Genes_defining_pDCs_and_ASDCs_Pelka_et_al_GSE178341_average_expression_values
Genes (13): APP, AXL, CD5, CD83, CLEC4A, FCER1G, FCGR2B, IDO1, IRF7, IRF8, LAMP3, LILRA4, TCF4

Column: ppat.1012351.s011.xlsx-Fig_6-Fig_6d_Functional_phenotyping_polarisation_of_blood_pDCs_and_ASDCs_by_legendplex_ELISA_pg_ml
Genes (10): IL10, IL13, IL17A, IL17F, IL2, IL22, IL4, IL5, IL9, TNF

Column: ppat.1012351.s011.xlsx-Fig_7-Fig_7_Chemokine_cytokine_production_after_HIV_interaction_by_legendplex_pg_ml
Genes (7): CCL3, CCL4, CCL5, CXCL10, CXCL8, IL6, TNF

Column: ppat.1012351.s011.xlsx-S2_Fig-Fig_S2_Gene_expression_of_chemokine_receptors_on_blood_pDCs_and_ASDCs_villani_et_al_GSE94820_average_expression_values
Genes (12): CCR1, CCR2, CCR3, CCR4, CCR5, CCR6, CCR7, CX3CR1, CXCR1, CXCR2, CXCR3, CXCR4

Column: ppat.1012351.s011.xlsx-S7_Fig-Fig_7a_Markers_defining_pDCs_and_ASDCs_after_HIV_interaction_by_nanostring_number_of_RNA_counts
Genes (15): CD5, CD83, CD86, CLEC4A, CLEC5A, CX3CR1, FCER1G, FCGR2B, HLA-DRA, ICAM1, IDO1, IRF7, ITGAX, JAK1, LAMP3

Column: ppat.1012351.s011.xlsx-S7_Fig-Fig_7b_Chemokines_defining_pDCs_and_ASDCs_after_HIV_interaction_by_nanostring_number_of_RNA_counts
Genes (7): CCL3, CCL4, CCL5, CXCL10, CXCL8, IL1B, TNF

Column: ppat.1012351.s011.xlsx-S7_Fig-Fig_7d_Interferons_defining_pDCs_and_ASDCs_after_HIV_interaction_by_nanostring_number_of_RNA_counts
Genes (7): IFI35, IFIT2, IFITM1, IFNA2, IFNB1, IFNL1, MX1
